Paper: PMC7434744
Source: Rummagene, which extracts columns of genes from supplementary tables. Genes are given as human symbols even where the study used another organism, and not in the table's order.

Column: MGG3-8-e1277-s001.docx-0-Gene_Symbol
Caption: USA. Sequencing data interpretation was initially focused on 44 genes associated with neuromuscular disorders (**Supporting Information**)  Supplementary Material  Click here for additional data file
Genes (44): ANO5 BAG3 CAPN3 CAV3 CAVIN1 COL6A1 COL6A2 COL6A3 CRYAB DAG1 DES DMD DNAJB6 DNM2 DPM3 DYSF EMD FHL1 FKRP FKTN FLNC GNE LDB3 LMNA MATR3 MYH7 MYOT NEB PLEC POMGNT1 POMT1 POMT2 RYR1 SELENON SGCA SGCB SGCD SGCG SYNE1 SYNE2 TCAP TRIM32 TTN VCP
